Paper: PMC5240434 (part 3 of 3)
Source: Rummagene, which extracts columns of genes from supplementary tables. Genes are given as human symbols even where the study used another organism, and not in the table's order.

Column: 12859_2016_1457_MOESM2_ESM.xlsx-int-Wong-AACS
Genes (1980): FAAH, PLAGL1, ACVR1B, TOMM20, APCDD1, SETBP1, IER2, EFEMP2, PFKP, ZBTB4, YPEL3, SERPINB8, BLMH, MAPKAPK3, CNBP, HEXA, PAG1, SOCS3, RBMS2, UPRT, PLEKHM1, PPP4R1, HSD17B4, TMEM87A, CCR2, ATP6V1E2, SLC35E4, SESN1, NUCB2, EFHC1, SLC36A1, C5AR2, NDUFB9, THBS3, LIN9, KIF27, TRIM25, CYP2S1, PSRC1, ACTN1, DYNLT1, MME, HAVCR2, P2RX1, TSPAN14, ORMDL3, TCP11L1, CEACAM3, TRPV6, SAG, SLFN12, SP140, PCTP, PITPNM1, UBFD1, OGFRL1, CAPZA1, TSPAN2, RAD51AP1, ATP5ME, GNGT2, CPNE9, CD93, GK, ITGA5, PLXNA3, CASP5, MBNL3, FNDC3B, SCNM1, PARL, ANKDD1A, POFUT1, MCM5, VPS37C, ATF7IP, TGIF1, SERPINB1, STEAP4, PDLIM7, PSMD14, NGDN, FBXL6, GET1, TNFAIP6, GPATCH2, STAB1, MGST1, LTB, PAQR3, HSH2D, ADAM28, RPL26L1, DPM3, ESD, RUSC2, ADAM19, YPEL4, RFFL, ADD3, AMOT, GBP4, UNG, FANCL, ZBTB3, SOX15, VCF1, LDHB, LOXL3, DAD1, CTAGE1, DPY19L2, DNAJC9, FDFT1, PWP1, TRERF1, SLC6A16, RNASET2, CD40, TIMP1, CREB3L2, TRIOBP, PAOX, IFITM1, UCHL3, VEGFB, TMEM121B, DENND2B, ARHGAP24, CTSL, MAP4, PRKAB1, CORO1B, OAS1, TBC1D10A, SNAPC5, PSMA4, ABHD5, ACSL1, PLCD4, PEX7, OLFML2B, ATP2A3, IQCB1, RNASE4, ZC3H8, EIF4EBP2, PLEKHA5, CUEDC2, PSTPIP2, TRAK1, ARV1, ATXN1, CDK2AP2, EPAS1, ALDH2, PIAS4, RRM1, THBS1, SNX5, ADRM1, FUCA2, RHOBTB2, NBPF10, S100A9, FCRL1, SLC43A3, RUNDC1, IFITM2, ZSWIM1, MSRB2, MLKL, SLC2A9, SYNGR1, SLCO4C1, SLC25A29, PGD, DTX4, SORL1, CYB5R1, SLC3A2, LAMC1, CDK2AP1, GNA12, FXYD6, PDK4, FAM32A, ARMCX2, RASA1, C1QA, TBC1D16, HNMT, YIF1B, NIBAN1, TDRD9, ZFAND1, CLIC2, HES4, ARMC2, FCGRT, SMYD2, ANG, FAM89B, XRN2, STT3A, ACAA1, ARHGAP10, ATP5F1B, STIM2, ERF, CYP4F3, PRKAG2, PLPPR2, DGKD, CX3CR1, RHBDF2, AHNAK, ABCA6, IL12RB1, GCOM1, PLVAP, RBM15B, SFXN5, BASP1, ODF2, RAPH1, COLEC12, PLCD1, NHS, CHST7, CASP3, RBKS, OGDH, ACSL5, SFT2D2, RAPGEF1, CNFN, RFNG, LY86, KBTBD11, CSF3R, SGK3, HMGCR, SHROOM1, SRI, GPR174, CYB5B, NDUFA2, MPP7, TWF2, AP2A1, ASGR2, CTNNBIP1, CCDC191, ZNF555, TBCD, SYNJ1, PRIM1, PTPN22, GRPEL2, UBE4B, PMP22, HDAC1, HIVEP1, MAGED1, PIGS, E2F2, NAP1L1, GTF2IRD2, ZCWPW1, ZIK1, FGF11, CAPN5, HSBP1, SLC40A1, SULT1A2, TXNDC12, CSTB, EIF2B5, AK2, TSC22D3, COCH, FLOT1, LILRB2, PIK3AP1, SEC14L1, CBR1, HACD3, ITGA4, ISCA2, SLC39A8, NETO2, SNAI1, CDC42EP4, CLEC4D, RABAC1, STARD8, USF3, ENDOD1, TTYH2, RUNX1, HIRIP3, CERKL, ABHD11, PXMP4, MPST, PSG11, TDP1, CALU, KCNE3, RPL31, GAPDH, BPI, NRP2, PILRA, CCT7, ARHGAP27, IFT88, RPUSD2, HPSE, NOXA1, TMEM14C, IER3IP1, MAFG, NT5DC1, TMC6, TBC1D1, PLAC8, TPCN1, PLXNA1, SLC1A3, PLAGL2, POU2F1, C1QB, NFX1, NISCH, CAST, DHRS7, AFG1L, IRAG2, MYBPC3, SLC25A15, DNAJC10, IGF2BP3, POLR1D, FAM111A, UBE2Q2, PARP12, RAB38, TSSK3, ETHE1, SSR2, PAPSS2, ATP6V0A1, CDK2, PRDM8, SNAPC2, CAMK2G, PELI1, PCBP2, JARID2, ILF2, RPL17, TLR1, FZD1, HEBP1, PTPRN2, TSEN54, ZWILCH, CYB561D2, SSR1, CDCA7L, HIGD1A, TM6SF1, PTP4A2, OR51B5, BOLA3, FAM120A, OLFML2A, RIPOR1, TUBB, ZNF701, TENT5A, EBAG9, PHF12, HAGH, DBNL, PLXNB2, DSC2, TKT, RAB43, PIGY, PDCD10, ZNF622, YIF1A, SLC2A8, KIR2DL3, DTX2, ITGAL, MT1F, HDGF, GRAMD1A, KCTD3, HOMER3, SPRYD3, CD33, LXN, DGKA, MAPK3, SYT17, LTB4R, IL17RA, SCYL1, ZNF395, PPP1R3D, HDHD3, STX3, ADCY9, NRM, NFAM1, OSBPL9, VPS29, HYCC1, EMB, ATP6V0D1, SNRPF, ABCC6, CDKN1A, OSBPL1A, LYZ, ZBTB45, SLC35D2, CYP20A1, RNPEP, SERF1B, KRABD3, BBS4, UTS2, OXSR1, FPR1, PLD3, RAB29, PCYOX1, RAB3B, CALM3, CDK6, CDC7, CYBRD1, MKKS, FLT3, SOD2, SCFD1, MARCKSL1, MERTK, TFDP1, MAPK14, DIP2A, AKR7A2, PIGH, CMTM8, CYB561A3, SECTM1, ZC3H12A, POMP, ARSB, FBXO31, CYB5A, IER3, GPR65, GLUL, NKTR, NACA, TBC1D15, MICAL2, INSIG1, RNASEH1, LRRFIP1, PAPLN, SH2D1B, ITM2C, DDX3X, TCEAL3, CCDC24, CCDC25, FAH, MTHFD2, TNFRSF1B, RNF213, ST6GAL1, FZD2, TSC1, FHOD1, FBXO34, EMP1, PKD2, IGF2R, HIC2, RAB11FIP1, SEC22B, COQ9, YWHAH, TUBA1B, PIGC, GOLM2, ADGRE3, FXYD5, OS9, SLC38A2, SIGLEC10, VPS54, NDC1, CERK, DDX28, ANKRD13A, GPT2, UBE2N, HINT2, TRPV2, TBC1D8, TUG1, IFT20, RHOC, MSR1, LIN7A, IVD, MRAS, TUT4, MIPEP, UGP2, CD44, STK32B, GOLGA7, IER5, HSPH1, FASTKD4, APBA3, CCT6A, PTPN9, TIAM2, DUSP3, ATP1B3, MBD6, DSN1, EIF2B3, CLN3, SPOCK1, CFLAR, CRTAP, MFHAS1, GLT1D1, SMARCD3, HSPB1, HGF, DRG1, ALKBH3, RNGTT, MVB12B, PISD, ARPC1A, MITD1, SCARB1, VMA22, TACC3, UTRN, CD47, PEBP1, CHCHD4, DNM1L, OCIAD2, NOB1, TSR2, CSNK1G2, DGAT2, CUL4A, RAB11FIP4, MRPL30, LGALS2, CREG1, BATF, SSBP4, PHF19, APH1B, KCTD11, FAM89A, REPS1, CTBP2, GNL2, NSMCE2, MICAL1, SLC11A2, RGS2, RCBTB2, THOC7, CYFIP2, LGALS3, SLC9A8, CACNB4, AGO4, ATAD1, NRGN, PCNX1, BTF3, CDKN2C, GOT1, TSPYL2, EIF4G3, TAGLN, VNN2, EIF2S3, SLC35A2, TES, FGFRL1, RGS12, PDGFRB, PCGF5, CD79A, BIVM, ARHGEF18, RNF24, RIT1, RUSC1, CALML4, RASL10A, SLC25A25, GNA15, TMLHE, QPRT, ADIPOR1, NOD2, EMG1, ARMCX5, RMND5B, PARP1, ITPK1, CORO2A, MS4A4A, FBLN2, USP48, TELO2, RPS6KA3, COPS7B, ARHGAP6, DENR, CENPE, DUSP7, FAM117A, CLTCL1, PMVK, NLRP12, ASPHD2, GCNT1, RDH10, EXOSC10, KLHL22, CPD, MITF, HCFC1R1, CD99, SLC1A5, SOD1, DGUOK, MBD4, TUBG2, HSD17B8, PECAM1, AGPAT2, NOL3, NFE2, XPNPEP2, MAP2K3, H2AJ, SEC22C, PLD1, NUP107, CEP63, KIFAP3, NECTIN1, H4C12, SDC4, CD14, TBX19, PLCB1, PGM1, GPKOW, CASK, KCTD20, TNFSF14, MPZL1, GDPD5, RSRC1, GLRX, PNPLA6, PYGL, SLC67A1, PHF21A, LPXN, EIF4E3, APAF1, RPS13, C2CD5, TXNL4B, OXER1, MPG, XPNPEP1, IRF2BP2, NCF4, CCDC18, RIPK3, ACO2, EPN1, CREB5, STOML1, EVL, MACROH2A1, RAB13, UNC45A, MRPL22, SLC7A10, NR1H3, NT5DC2, AQP12A, MANEA, PELO, KIF13A, ADORA3, SFXN3, RNASE6, GSDME, CSNK1E, MRPL15, TMEM43, PIGU, CROT, RASA3, ERGIC1, TRPV1, SMARCA4, ADAM8, ZNF41, PNMA1, ZNF217, REPIN1, CD300A, MED28, PGA3, ETS1, SIAH2, S100A8, CDKN1C, JAML, WDR49, ZNF503, VKORC1, AMT, FCGR3B, SNTB2, HNRNPLL, SLC9D1, RTN4IP1, IFT57, MMP25, CTDSPL, CDC123, BCAP31, MCFD2, NCOA4, CENPU, PFKL, F11R, PRR5, STXBP2, CFL1, ARF3, CKAP4, CLEC4A, CCNB1IP1, BABAM2, LAMB2, IVNS1ABP, SAT2, TRAF5, CAP1, F2RL1, DOCK10, ABCF2, RELB, RGL2, CLEC11A, SLC22A5, PDGFC, RPL7, DDB2, CDH26, PTPN6, RANGAP1, SF3B6, DEPDC5, BTNL3, BST1, TXNRD2, SLAMF7, FNBP1L, E2F3, SURF4, MTPN, SLC7A6, ME1, DDX41, GMPS, ST6GALNAC3, SLC25A5, SCRG1, CD2BP2, PTGS2, PAQR7, LMNB1, SH2B2, TIPE1, GALM, NRG1, ICAM4, CIP2A, APP, COMMD7, IDH3A, BNIP3L, ZNF467, MRFAP1, MDH1, QTGAL, CPM, ICAM2, HDAC4, GTF2A2, SPATS2, LIMS1, AKR1B1, GBP2, CHCHD7, SEMA3A, TNFRSF9, MLLT6, WDR1, PTPRO, TUT7, ORMDL2, ABHD6, CARD9, CACYBP, GPI, PHF20L1, PTAFR, IQCK, PTGES, TRPS1, CEBPD, XBP1, RYR1, KPNA4, ABR, ITFG1, NSD3, VDR, CCDC91, AGTRAP, AOAH, MRPS18B, SERPINF1, ATP6AP2, CRACR2B, KLHL2, TMEM158, HAX1, CDH23, BCL3, MBTPS1, GALE, NFYA, POFUT2, MLX, MADD, MAPK8IP3, PCK2, NPLOC4, IGFBP7, EML4, ENO3, NFATC3, FAM8A1, ZNF703, NFIA, LGALS12, PIP4P2, SERPINI2, SLC22A16, FOLR3, TARBP1, CD84, MAP4K4, CCND3, KCTD12, ARHGAP21, DYSF, CLYBL, PLA2G7, LFNG, FBXO38, PSMD1, CUEDC1, UNC119, STIMATE, GMNN, SLC19A1, ARHGAP4, PPM1L, SCRN1, ELOVL5, CBLB, MTHFD1L, PSTPIP1, TPM3, IKBKE, THBD, PNMA5, CACNA2D3, ISOC2, SEC24B, ST7, HEATR5B, ITCH, PPP3CA, TCF7L2, MAF, COTL1, SIDT2, RFTN1, UST, CTSS, RBP7, CRELD1, SVIL, AGTPBP1, LIMK2, TALDO1, PLPP1, UBTD1, NVL, GNPAT, RECQL, RILP, KNTC1, APLP2, CIRBP, RASSF8, NEURL1, TBC1D14, NCOA2, ACAT1, MYO18A, KIR2DL4, LATS2, MACF1, GPAT4, APOBEC3F, TMED10, PPFIA3, DDX50, TBC1D10C, TRPV4, TNFSF12, MOV10, IL6R, CPNE8, PEPD, TSPAN3, CSTF3, H4C1, ASCC2, CES2, TRPT1, TMEM175, CLMN, SGPL1, C1QC, SIRPA, ANKS1A, TAF10, LRP1, OAS2, ARRB1, BCKDHA, CELSR2, DPH5, SH3BP4, RBMS1, GLIPR1, SFTPD, ATOH8, IL4R, GPBAR1, MAT2B, POU6F1, GAS7, RARA, RNF149, CLCF1, RFC4, ULK2, ALDH1A1, AIF1, CPVL, CLEC7A, GPR137B, DSCAML1, SCGB3A1, TSPO, ATP6V1F, NCSTN, KLF12, GCHFR, SMC4, MOSPD1, HMOX1, ZFP36L1, SRGAP2, ZNF18, BAIAP2L2, TNFRSF8, ACRBP, TSEN34, HOMER2, SASH1, ZNF219, SERPINA1, TMEM144, NDUFV2, TRIT1, ENPP4, SEMA3C, RAC2, PSMD10, HK1, GNB1L, TRIM14, DOK3, ATM, PGBD5, TRAF1, CEP135, C5, PSMD12, RALY, EVI2A, BEST1, DLEU7, ZNF350, POLR3B, APBB3, SAMD1, WARS1, BIRC3, RAB40C, DDX47, FGR, ZNF33A, SIDT1, SPR, TLR10, CTSC, COQ3, TOM1, ZDHHC18, GKN2, GNB1, SIAE, DCUN1D3, SNX11, TGFBI, ALDH16A1, RUNX2, TASP1, DNAAF19, SYNJ2, OR52B6, GTF2F1, PTPN13, NTHL1, TBC1D2, PDCL3, NAIP, USP7, TATDN3, CATSPER1, DCTN4, NOTCH4, PRPF19, MAGED2, DYNC1LI2, IL3RA, RPS19, SWAP70, TCEAL8, PDE7A, KMT5C, DUSP22, MED9, TFEC, FAU, RNF121, RABL3, NTSR1, TST, TIMM22, HCK, HP, SLC24A4, FAM20A, DECR1, GATD1, CABP4, SNX2, BIN2, PTPRA, JPH4, ARSD, TIMM23, FRMD4B, RAB3GAP1, ATE1, CCDC34, POR, RIN1, DTNA, RNASE2, SUMF1, DPY19L1, NUDT8, PTMS, CCDC92, ZFYVE21, PNKD, FUZ, PSD4, SF3A2, SLC12A6, SPINT1, SP110, THOC5, CYP4V2, SLC25A12, DOCK11, H1-7, ECH1, PRDX1, SDCBP, CCDC90B, BCS1L, CEBPE, MPZ, CRISPLD2, RASGRP2, QPCT, SERP1, NUP214, COMT, KSR1, PDPK1, HSD17B11, HAL, STARD10, MPO, HEXB, ACOT9, CCDC14, PXK, CDKN2AIP, CEP164, NIF3L1, NME7, ETV3, MEA1, EVI5L, GLRX2, FANCG, ASB9, VAT1, COX7A2L, KIF3B, HSPBP1, FTCD, TNIP2, VAV1, CLNS1A, IFT52, PDRG1, PECR, NAALADL1, VCAN, KIAA0319L, UBL5, CRIPT, LRRC45, XYLT1, CIDEB, CD302, H2BC5, ALMS1, ACYP1, AGO2, GPX7, RUNX3, RASSF4, CPNE2, ALOX5AP, TJP2, POLR1H, IFT122, FAM20B, BRF2, SFMBT2, USP11, SLC4A8, TGFA, MSH5, MYL6B, NTAN1, YTHDF1, RGS19, MXD3, PARD6A, CCR1, PTGER4, MTMR3, TNFRSF25, NIBAN2, AHSA1, CSK, IL22RA1, NBPF1, FANCD2, ANGEL1, LPP, PLAUR, UAP1L1, NMI, MRPS30, PSMD11, MCM7, RARRES1, TSHZ3, CD36, ACTR3, ANKFY1, WDR55, F8, PRRG1, SMPD1, DISP1, FUT7, PCDH12, NDUFA6, BTAF1, RPL34, SLC2A4RG, JADE1, PHTF2, MBD2, SRPK2, MNDA, SF3B4, SLC2A5, NSMF, EREG, KCTD5, TLR2, CTSK, UBE2L3, SNED1, SAP30, CAPNS1, MVP, MAST3, HMGB2, LONRF3, PPCDC, SLC22A4, VAV2, THYN1, IFNAR2, PTPRE, TCEAL1, IKZF4, CSF2RA, ADPGK, CNOT2, POU2F2, CXXC5, STN1, GCNT2, TTYH3, ARRDC4, CD163, RPL37, CAMSAP1, PPARGC1B, MGAT4A, BCKDK, HP1BP3, YPEL2, ACOX1, BAHD1, ALG9, H1-10, PRDM4, GFOD1, CKM, TLN1, TNFSF8, TRIM7, PDIA5, PADI4, JAG1, NRP1, ATP1A1, AP2M1, HEMK2, KLF10, PLP2, CEP192, CSPP1, STK10, FCMR, AP1S2, MAGEH1, TMEM131L, IFIT3, FBXO4, HTRA1, GCA, KCNK13, ACP6, MS4A7, INPPL1, SNAP23, PON2, SF3B5, BRD3, WDR5, EPHX1, LMAN2L, ARMCX6, MUSTN1, PLK4, BTBD2, FH, FOLR2, ARF4, PTGES3, SLC71A1, VDAC1, BICD1, FSCN1, ST3GAL6, GSPT1, SLC29A1, TRPM4, COQ7, CMTM2, MFSD1, LAMP2, GMEB1, PGRMC1, CCND2, BRD9, SEC61B, TMEM134, ESRRA, GALNT10, HELZ, IQGAP2, CAPG, PLD2, ATP13A1, MAP3K1, KRAS, PSMC2, TSPAN4, ATG4C, DGCR2, RNF122, CLEC1A, OTULINL, SYTL3, IL23A, CCNE1, IRF1, TUBG1, LYL1, AIFM1, TRAF3IP2, PTOV1, NUTF2, INTS11, KCTD15, LYST, GOSR2, RPGRIP1, KIF3C, RET, MAP4K2, FCHSD2, ZP3, SAAL1, RABGAP1, NQO1, PDLIM5, LYN, APOBEC3C, DNAJA4, RPP25, ZMIZ1, RPS6KA1, MPDU1, TOR1A, ELF4, SNRPB, XYLT2, ACO1, HRAS, CANT1, WDR86, DDX1, CDC37, RABGGTB, AIG1, MS4A6A, PSMC5, PLXDC2, ANTXR2, RAVER1, PAM, CUTA, VIPR1, UBQLN4, TATDN1, RRAS, FBP1, FURIN, FGD2, ELMO3, AIP, SRGN, GYS1, LARP7, OR10G3, PFKFB4, SLC9A9, TKFC, CCDC106, LNPEP, LIG1, PLAAT4, TMEM119, PCSK5, ALDH9A1, MYO1G, SAT1, P3H3, ZNF629, CSF1R, FARP2, CCT2, RHOF, SLC16A5, RHOA, NPC2, RAP1B, PIAS2, CBFA2T3, SLC22A17, TNFRSF10B, EAF2, CCDC66, CCDC12, MRPL1, CYB561, PDE4A, IMPA2, BATF2, KLHL30, LASP1, SPINT2, PHETA1, IL1RN, CYP2U1, AGRP, LY6G5C, EPDR1, HIVEP3, DVL3, GATAD2A, ENTPD1, DOCK2, UIMC1, TRIM6, PRR11, SERPINF2, GPR141, SELL, CEPT1, FCER1A, ANXA1, KIF23, SRPRA, MTSS1, GLB1, RABGGTA, ZNF281, PLCG2, PIK3CG, TXN, UCK2, TRIB1, ADA, SULT1A1, TNS3, TTLL4, SHTN1, SNTB1, RAB20, MTG1, GDPD3, SPECC1, SLC25A46, CNIH4, OAF, ACOT7, ETFRF1, GABBR1, CSTA, VAMP5, SHKBP1, BTG2, SSC4D, SH3BP1, AATF, B4GALT5, ABI3, PGM2, HSD17B12, SIRT5, CRYBB1, GPX1, BBS1, PRDX6, UBA52, TEX2, RNF130, MRPL33, OSM, DSTN, FES, ATG3, RHOG, CHCHD6, GBP5, NIT2, BMP2K, HBEGF, ACSS2, DHRS7B, ZDHHC3, PTPN23, AP1S1, ZBED3, CLEC5A, CMTM3, F13A1, NOL6, ADAT1, PELI2, RTL5, SGPP1, HSD17B6, GRK3, ZNF484, VPS35, RAB27A, CYP2R1, RHEBL1, MORF4L2, LANCL1, CAMK1, HS2ST1, SPN, GUSB, AQP9, PGAM5, IDH1, PNMA3, ANPEP, TMEM71, HPRT1, TSPAN32, CTSG, SLC35E3, SLC25A37, IFI30, LPGAT1, EPB41L3, MIF4GD, CD1D, DHPS, KEL, ITGAE, PDE8A, PCGF2, RYBP, ZNF101, SRBD1, ZDHHC24, TOP1MT, CITED4, MGST2, NFU1, SLC2A6, MLC1, KCNQ1, SCLT1, WAC, EVC, NFATC1, RASSF2, ZDHHC5, TNFRSF14, ZSCAN9, ARSG, APOO, PTDSS2, GNG10, LRRC25, HINT1, SLC22A15, PRKD2, LST1, SPRED1, RHOT1, MTCP1, KCTD9, ARHGAP9, KIR3DL2, EPS8, ITGAM, PPM1F, RPA4, RBBP7, TCIRG1, ADHFE1, UCKL1, RNF166, IFITM3, GLYAT, CAPZB, PARP8, SNCA, RPA3, CEACAM1, CANX, CNIH1, NFIX, CAVIN3, TPT1, SPAG9, EPHB6, TREM1, CXCL16, IRS2, NAGPA, GBE1, PTP4A1, CLEC6A, ACTR10, PTP4A3, ZNF689, FMO5, ADCK2, GNPTG, GMIP, PDHA1, LCP1, VPS13B, TCEAL9, SCNN1D, MLF2, RNF7, IDH2, STK25, RAB8A, DPYD, MRPL13, HLA-DMB, MYCL, S100A12, BMP6, GANAB, POP7, COL8A2, TMPO, ARHGAP1, CHPT1, MMP9, GABARAPL2, FMNL2, USP10, POGLUT3, ATRN, MTX1, NT5C, MAP2K6, BAZ2B, B3GNT5, NMRAL1, GCH1, ACP2, RBX1, PKN1, PARP15, AZU1, VEGFA, MFAP4, EDEM2, FGFR1OP2, MLH1, MRRF, SLC36A4, H4C3, LIN54, IL13RA1, SCPEP1, POLK, BID, CCM2, DOK2, FLNB, P2RY8, GALK2, SLC2A14, LILRB1, ZBTB20, RETN, SLC37A1, ADGRE2, SMC2, SH2D3C, ABHD14A, KMO, SLC25A1, TK2, ABHD4, RPL22, KCNA4, PTPN1, CUL2, FBN2, POLR2A, DEDD2, WDR70, NUDT5, APOBEC3G, TCEAL4, SLFN5, SAXO6, DOCK5, RPL9, MARS2, HABP4, ZNF366, RPGR, TIMELESS, GPR160, SLC44A2, RNF41, SNX24, METTL9, SYTL1, UBE2D4, TBCB, STK32C, LY96, TM9SF1, TNFRSF10D, SLC43A1, SPI1, SLCO3A1, CYTL1, NDRG2, ZNF25, CCNG2, SH3RF1, IL17RC, DPP7, TIMP2, ZMYND15, CD300LB, DTWD1, VWF, SLC26A11, ST3GAL5, PDE8B, CDCA7, GPA33, POLE4, ITLN1, ADGRE1, CKS1B, CAMK1D, PNPLA2, UBLCP1, SLC2A3, OPLAH, SLC44A1, SIGLEC7, ARPC2, BTK, HDHD5, CLEC3B, GUCY1A1, SATB1, RPN1, CRLS1, EIF5B, SNAI3, HIF1A, ALG13, HSPA8, ZNF142, PPP3CC, ZFTRAF1, MANBA, PPIB, TYK2, VILL, RFWD3, PCNX2, IL1R2, BCCIP, IL21R, ICA1, OSBPL7, ATG9A, ITGB7, SOAT1, SDF4, RTP4, CYP27A1, DDOST, ABCC3, STING1, PANX2, PMF1, KLF2, MTA1, PRRG4, CLEC4E, ATP6V0B, NUP93, WASHC3, FLT3LG, SFI1, ID3, HIGD2A, GM2A, CD79B, UBE2J1, SNRPA1, BTN2A2, LAT2, PXN, PPIA, SDCCAG8, NCF1, SESN3, LYPD2, TNF, RPL13, LRRC49, ALCAM, CKLF, CKB, RNASE3, OGFOD1, TCF12, ATP1B1, YBX3, ZNF341, PSMB9, CLDND1, TMEM129, NEFH, COMMD6, ANXA7, CMTM4, CTNNBL1, MRPL45, TCTA, POP4, FNDC3A, RAB3IP, SH3KBP1, RNF207, VIM, RTN2, UBE2D3, MGAM, FHIT, ZNF664, MGLL, NR3C1, PPIF, NLRP3, GNS, MRPS35, P4HB, E2F1, GRN, RAB10, HTR7, FRYL, CYP1B1, PTPRC, R3HDM1, TRIP4, MAPK1, DAPK1, F5, NCKAP1L, KIAA0040, PRDX4, PRDX5, CCNQ, ID1, DAGLA, DEDD, PSMA1, AMDHD2, APBB1, OSBPL5, CCNY, NR2C1, MYD88, GNG7, TRMT1, UBE2F, GLO1, MRPL55, CPAMD8, CPAP, PDZD4, CCIN, BANK1, UBE2T, ZDHHC14, WDSUB1, MORN2, FOXC1, SEZ6L, PDE4B, MDH2, SLC1A4, TAPT1, TPM1, SLC27A1, NKG7, DRAP1, HEG1, CLIP4, ARHGAP17, MAPK13, MCM4, TDRD1
